Paper: PMC10630926
Source: Rummagene, which extracts columns of genes from supplementary tables. Genes are given as human symbols even where the study used another organism, and not in the table's order.

Column: ENEURO.0142-23.2023.nxml--Barrel
Caption: 2, D and E, respectively. In total, we obtained dendritic images from 19 neurons (**Table 1**)  Summary of 19 neurons that were used for statistical analysesC1B2C3C2C4B1B4C5B3
Genes (5): C2, C5, C3, PLEKHM1, C4A
